Gene lists read by software from the paper's tables and supplementary files (Rummagene). Names were converted to human gene symbols, whatever the organism studied; row order is not kept.

Genes (8): ACTA2 ALDH1A2 EMCN PDGFRA PDGFRB POSTN TAGLN TBX2
Column: 12931_2019_1264_MOESM2_ESM.xls-raw_data-Unnamed_2
Caption: of a specific marker was set to 100%. Within this area, the proportion representing TBX**2**  Additional file 2: Table S1. Quantification of immunofluorescence staining. Raw measuring data and calculations of immunofluorescence signals. Quantification of TBX2 and GFP expression in the whole lung and in areas of cell type specific marker expression at different embryonic stages analyzed in this study for control and Tbx2cre/fl;R26mTmG/+ mice

Genes (6): ACTA2 ALDH1A2 EMCN PDGFRA POSTN TAGLN
Column: 12931_2019_1264_MOESM2_ESM.xls-summary-Unnamed_3

Genes (7): ACTA2 ALDH1A2 EMCN PDGFRA PDGFRB POSTN TAGLN
Column: 12931_2019_1264_MOESM2_ESM.xls-GFP_control_vs_mutant-Unnamed_2; 12931_2019_1264_MOESM2_ESM.xls-GFP_control_vs_mutant-Unnamed_10

Paper: PMC6929292
